Paper: PMC7028736
Source: Rummagene, which extracts columns of genes from supplementary tables. Genes are given as human symbols even where the study used another organism, and not in the table's order.

Column: 41416_2019_680_MOESM1_ESM.docx-0-Target
Caption: All experimental details, including cellular experiments, animal studies and bioinformatics analyses, are provided in **Supplementary Materials and Methods**  Supplementary Files for BJC TH-2019-4116R1
Genes (6): EZH2, BRD4, DNMT1, HDAC9, KDM1A, KDM6B
